Gene lists read by software from the paper's tables and supplementary files (Rummagene). Names were converted to human gene symbols, whatever the organism studied; row order is not kept.

Genes (12): ARVCF, DPH7, FAM120B, GAPVD1, GARIN1A, GRB10, IFFO1, RBMS3, RRBP1, SPECC1, SUSD1, TADA2A
Column: main.nxml--Parental_gene
Caption: genome location and parental genes of 14 potential circRNAs were obtained from circBase database (**Table 2**)  The locations and parental genes of candidate circRNAsGAPVD1FAM71F2TADA2AFAM120BWDR85SUSD1ARVCFIFFO1GRB10RRBP1RBMS3SPECC1

Paper: PMC10638074
